Paper: PMC12714578 (part 2 of 4)
Gene lists read by software from the paper's tables and supplementary files (Rummagene). Names were converted to human gene symbols, whatever the organism studied; row order is not kept.

Column: 41586_2025_9579_MOESM4_ESM.xlsx-Suppl_Tab_S6-GeneID
Genes (41): ARID1B, ASXL1, BCAS3, BRAF, CDK13, CERT1, CSNK2A1, CTNNB1, DNMT3A, DYRK1A, FGFR3, FOXG1, G3BP1, GIGYF1, GNB1, GRIN2B, KCNA1, KDM5B, MAP2K1, MIB1, MTOR, NARS1, NF1, ODC1, PACS1, PACS2, PPM1D, PPP1CB, PPP2R2D, PSMC5, PTEN, PTPN11, PURA, SALL3, SHOC2, SKI, SMAD4, SMAD6, SPRY2, TCF7L2, TNPO3

Column: 41586_2025_9579_MOESM4_ESM.xlsx-Suppl_Tab_S7-ensembl_gene_id
Genes (2237): AAAS, AADAC, AAR2, ABCA13, ABCA8, ABCB8, ABCC9, ABCF2-H2BK1, ABCF3, ABHD3, ABL1, ACAD9, ACO1, ACRBP, ACSBG2, ACSL3, ACSM3, ACSM4, ACSS1, ACSS3, ACTA1, ACTL6A, ACTL7A, ACTN1, ACTN4, ACTR5, ACTR8, ADAD2, ADAM33, ADAM7, ADAMTS13, ADAMTS15, ADAMTS17, ADAMTS19, ADAMTS3, ADAMTSL1, ADARB2, ADCY1, ADCY4, ADCY5, ADCY8, ADGB, ADGRB1, ADGRB2, ADGRB3, ADGRL1, ADH4, ADNP, ADSS2, ADTRP, AFDN, AFF1, AFF4, AFP, AGBL1, AGPAT4, AGPS, AGRN, AHCYL2, AHDC1, AKAP10, AKAP9, AKNA, AKT1, ALCAM, ALDH2, ALG2, ALG8, ALK, ALX4, AMBP, AMBRA1, AMMECR1L, AMOTL1, AMPH, ANAPC15, ANAPC2, ANK1, ANK2, ANK3, ANKMY1, ANKRD11, ANKRD12, ANKRD13A, ANKRD17, ANKRD2, ANKRD44, ANKRD52, ANO5, ANO7, ANO9, ANP32A, ANXA9, AP1G1, AP1G2, AP2A2, AP4E1, AP4M1, APBB1, APH1A, APMAP, APP, AQP10, AQR, ARFGAP1, ARFGEF1, ARHGAP15, ARHGAP20, ARHGAP22, ARHGAP30, ARHGAP32, ARHGAP35, ARHGAP45, ARHGDIB, ARHGEF12, ARHGEF17, ARHGEF18, ARHGEF2, ARHGEF40, ARHGEF7, ARID1A, ARID1B, ARID2, ARID4A, ARID4B, ARL15, ARMC2, ARMH3, ARRDC1, ASAP2, ASAP3, ASB17, ASB4, ASCC1, ASCC3, ASF1A, ASH1L, ASH2L, ASNS, ASPDH, ASPH, ASPM, ASPN, ASTL, ASXL1, ASXL3, ATG13, ATG16L2, ATM, ATOH7, ATP10D, ATP13A2, ATP13A3, ATP1A1, ATP1B1, ATP2A3, ATP2B1, ATP6V1H, ATP7B, ATP8B4, ATP9A, ATR, ATRN, ATRNL1, ATXN1, ATXN1L, ATXN2, ATXN7L3, ATXN7L3B, AURKAIP1, AUTS2, AVL9, AXIN1, AXL, B3GNT2, B4GALNT1, BAZ1A, BAZ1B, BAZ2B, BBS2, BBS9, BCAR1, BCAS3, BCL11A, BCL11B, BCL3, BCL7C, BCL9, BCS1L, BDP1, BICD2, BICRA, BIRC3, BIRC6, BLTP1, BLTP2, BMP1, BMPR2, BNC2, BNIP1, BPIFA1, BPIFA3, BPIFB2, BPNT2, BPTF, BRCA1, BRCA2, BRD4, BRD8, BRF1, BRINP2, BRINP3, BRPF1, BRSK1, BRSK2, BRWD1, BSG, BST2, BTAF1, BTBD16, BTBD8, BTBD9, BTN1A1, BTNL8, BTRC, BZW1, C10orf88, C1orf185, C1orf198, C20orf173, C2CD5, C3AR1, C5, C8G, C9orf72, CAB39, CABP4, CACNA1A, CACNA1C, CACNA1E, CACNA1H, CACNA2D3, CACNA2D4, CACTIN, CADM3, CADPS, CALHM3, CAMK2A, CAMK2B, CAMSAP1, CAMTA1, CAMTA2, CAPN12, CAPN13, CAPN14, CAPN2, CAPN5, CAPN8, CAPNS1, CAPRIN1, CAPS2, CAPZB, CARD14, CARMIL1, CARMIL2, CASP8AP2, CASP9, CASZ1, CATSPER1, CBL, CBR1, CBR3, CBX4, CC2D1A, CCDC146, CCDC166, CCDC170, CCDC171, CCDC30, CCDC39, CCDC50, CCDC88B, CCDC88C, CCDC91, CCM2L, CCNF, CCNJL, CCPG1, CCS, CCT7, CD14, CD163L1, CD19, CD1C, CD276, CD63, CDC25A, CDC40, CDC42BPB, CDC42BPG, CDC42EP4, CDC50A, CDCA7, CDH12, CDH13, CDH18, CDH19, CDH26, CDIN1, CDK13, CDK18, CDKN1C, CDKN2AIP, CDKN3, CDON, CEACAM19, CELF4, CELSR2, CELSR3, CEP104, CEP120, CEP128, CEP152, CEP162, CEP192, CEP290, CEP57, CEP57L1, CEP85L, CEP95, CFAP119, CFAP184, CFAP210, CFAP410, CFAP43, CFAP61, CFAP70, CFAP74, CFAP97, CGN, CHAF1A, CHAMP1, CHCHD4, CHD1, CHD2, CHD3, CHD6, CHD7, CHD8, CHD9, CHIC2, CHML, CHMP7, CHST10, CHST14, CHTF18, CIB4, CIC, CIITA, CILP, CIMIP2C, CIROZ, CISD3, CIT, CKAP5, CKB, CLASP2, CLCA2, CLEC3A, CLIP4, CLK2, CLPTM1, CLSTN3, CLTC, CNDP1, CNGB3, CNKSR1, CNOT1, CNOT2, CNOT3, CNPPD1, CNST, CNTN5, CNTNAP1, CNTNAP2, CNTNAP5, CNTRL, COBL, COCH, COL11A1, COL12A1, COL13A1, COL16A1, COL17A1, COL1A1, COL20A1, COL21A1, COL23A1, COL26A1, COL27A1, COL28A1, COL2A1, COL3A1, COL4A1, COL4A2, COL5A3, COL6A2, COL6A3, COL6A6, COL7A1, COL9A2, COMMD1, COPB2, COPS4, COPS6, COQ8A, COQ8B, CPAMD8, CPB2, CPD, CPE, CPNE3, CPNE8, CPSF3, CPSF4L, CPSF7, CRACD, CRB1, CRB2, CREBBP, CRHBP, CRISP2, CRISPLD1, CRK, CROCC, CRPPA, CRTC1, CRYBG1, CSDE1, CSMD1, CSMD2, CSMD3, CSNK1A1L, CSNK2A1, CSPP1, CSTF2T, CTBP2, CTCF, CTH, CTNNA2, CTNNA3, CTNNB1, CTNND2, CTR9, CTSW, CTSZ, CTXN3, CUBN, CUL1, CUL2, CUL3, CUL9, CUX1, CUX2, CUZD1, CXCL2, CXXC5, CYB561D2, CYFIP2, CYP19A1, CYP4F2, CYRIA, DAAM1, DAB2IP, DACT1, DAGLA, DAPK1, DARS1, DAZAP1, DBN1, DCAF5, DCC, DCDC1, DCDC2, DCDC2B, DCLK1, DCP1A, DCTN2, DCUN1D4, DDX21, DDX24, DDX31, DDX42, DDX54, DDX60, DEAF1, DENND4A, DENND4C, DENND5A, DENND6A, DERL2, DGAT2, DGUOK, DHRS3, DHX16, DHX29, DHX37, DHX57, DIAPH1, DICER1, DIP2A, DLG1, DLG4, DLGAP1, DLGAP4, DLL1, DLL4, DMBT1, DMPK, DMWD, DNAH10, DNAH12, DNAH17, DNAH2, DNAH3, DNAH6, DNAH7, DNAI1, DNAI3, DNAJA1, DNAJB5, DNAJC1, DNAJC13, DNAJC17, DNAJC21, DNAJC5, DNM2, DNM3, DNMBP, DNMT1, DNMT3A, DNMT3L, DNPEP, DOCK1, DOCK2, DOCK3, DOCK4, DOCK6, DOCK7, DOCK8, DOLPP1, DONSON, DOP1A, DOP1B, DPF2, DPP10, DPP6, DPPA5, DPY19L3, DR1, DRAP1, DRC11, DSC1, DSCAM, DSCAML1, DST, DTWD2, DTX3L, DTYMK, DUOX1, DUOXA1, DUS1L, DUS3L, DUSP16, DYNC1H1, DYNC1LI2, DYNC2H1, DYRK1A, DYSF, EAF1, EBAG9, EBF1, EBF3, ECE1, ECEL1, ECHS1, ECM2, ECPAS, ECRG4, ECT2, EDRF1, EEF2, EFCAB8, EFHC1, EFTUD2, EGF, EGLN1, EHBP1, EHBP1L1, EHMT1, EIF2AK1, EIF2AK2, EIF2AK4, EIF2B4, EIF2B5, EIF3B, EIF3G, EIF4E3, ELL, ELL2, ELOC, EML6, EMSY, EMX1, ENO3, ENTPD4, ENTPD6, EP400, EPB41L3, EPB41L4A, EPB41L4B, EPC1, EPCAM, EPHA10, EPHA4, EPHB2, EPHX2, EPN3, EPRS1, ERBB2, ERBB3, ERBIN, ERCC2, ERCC4, ERCC6, ERF, ESRP1, ETF1, ETS1, ETV2, EVC2, EVX1, EXD3, EXOC3, EXOC6, EXT1, EXTL1, EXTL3, EYA1, EZR, F13A1, F2, FAAP100, FADS3, FAM117B, FAM135A, FAM149A, FAM168B, FAM171A1, FAM177A1, FAM181A, FAM184A, FAM193B, FAM194C, FAM221A, FAM91A1, FAN1, FANCD2, FANCE, FANCL, FAT1, FAT3, FBH1, FBN1, FBN2, FBXL19, FBXL2, FBXO11, FBXO16, FBXO38, FBXO42, FBXO8, FBXW10, FBXW11, FBXW5, FCER1G, FCGRT, FCRL3, FCRL6, FCSK, FERRY3, FGB, FGF14, FGFR1, FHOD1, FIGN, FILIP1L, FKBP15, FLT1, FLT4, FMC1-LUC7L2, FMN2, FMO2, FN1, FNDC10, FOCAD, FOXG1, FOXH1, FOXO1, FOXP1, FOXP2, FOXP4, FPGT-TNNI3K, FREM3, FRK, FRMD4B, FRY, FRYL, FSHR, FUBP3, FURIN, FXYD5, G3BP1, G3BP2, GABARAPL2, GABBR1, GABRA4, GADD45G, GAK, GALNT14, GALNT16, GALNT17, GALNT2, GALNT3, GALNTL5, GALR2, GANAB, GAPVD1, GAREM1, GARNL3, GARS1, GART, GATA4, GATAD2A, GATAD2B, GBE1, GBP2, GCC2, GCM1, GDA, GDAP1L1, GDF11, GEMIN2, GFOD2, GGA3, GGNBP2, GIGYF1, GIGYF2, GKN2, GLDC, GLI3, GLIPR1L2, GLIS3, GLRB, GLTP, GLYAT, GLYR1, GMIP, GMPPA, GNAO1, GNAS, GNAT1, GOLGA2, GOLGA5, GOLGA6L2, GOLGA7, GOLGB1, GOLM1, GOLM2, GPAA1, GPBP1, GPC5, GPR137, GPRC5B, GPRC5C, GPT, GRAMD1B, GRAMD2B, GRIA2, GRID2IP, GRIK1, GRIK2, GRIN2A, GRIN2B, GRIN2C, GRM1, GRM2, GRM8, GRN, GSDMC, GSG1, GSK3B, GSTA2, GTF2I, GTF3C1, GTPBP8, GUCY1A2, GUCY2D, GVQW3, GZMA, H4C6, H4C8, HACD3, HACD4, HACE1, HACL2, HAO1, HAUS3, HBB, HCRTR1, HCRTR2, HDAC11, HDAC4, HDAC5, HDIP1, HDLBP, HEATR5B, HECTD1, HECTD4, HECW1, HERC1, HFE, HFM1, HGF, HGFAC, HHAT, HIP1, HIP1R, HIPK4, HIVEP2, HIVEP3, HJURP, HK1, HMGCS2, HMGN2, HNRNPD, HNRNPK, HNRNPM, HNRNPU, HPS6, HS3ST4, HSF1, HSPA13, HSPG2, HTN1, HTR3A, HTR3D, HTR6, HUNK, HYAL4, HYOU1, IARS2, IBSP, ICE1, IFI44L, IFT172, IFT88, IGDCC4, IGF1R, IGF2BP1, IGF2BP2, IGF2R, IGFBP2, IGFL4, IGSF10, IK, IKZF5, IL27, IL38, ILF2, ILK, INAVA, ING3, INO80, INPP4A, INPP5B, INPPL1, INSR, INTS1, INTS14, INTS2, INTS3, INTS4, INTS5, INTS6, INTS7, IPO13, IQGAP1, IQGAP2, IQGAP3, IQSEC1, IQUB, IREB2, IRF2BPL, ITCH, ITFG1, ITGA2, ITGA2B, ITGA3, ITGA5, ITGA7, ITGAE, ITGAX, ITGB1BP1, ITGB5, ITGB6, ITIH5, ITPKB, ITPR1, ITPR3, ITPRID2, ITPRIPL1, ITPRIPL2, ITSN2, IZUMO4, JADE1, JADE2, JAG1, JAKMIP1, JMJD1C, KALRN, KANSL1, KARS1, KAT14, KAT2B, KAT6A, KAT6B, KAT7, KATNAL2, KAZN, KBTBD3, KCNA1, KCNA3, KCNB1, KCNMA1, KCNQ5, KCNU1, KCP, KCTD19, KCTD5, KDM1A, KDM1B, KDM3A, KDM4B, KDM5A, KDM5B, KDM6B, KDR, KHSRP, KIAA0232, KIAA0319, KIAA0825, KIAA1958, KIDINS220, KIF11, KIF13B, KIF16B, KIF21B, KIF24, KIF26B, KIF2A, KIF3A, KIF5B, KIF7, KIFC3, KIRREL1, KIZ, KLF6, KLHDC10, KLHL7, KLK10, KLK5, KMT2A, KMT2B, KMT2C, KMT2D, KMT2E, KMT5B, KPNA1, KRI1, KRR1, KRT26, KYAT3, KYNU, LAMA5, LAMB4, LAMC3, LARP1, LARP1B, LARP4B, LARP7, LARS1, LCT, LDHC, LDLRAD1, LDLRAD2, LEO1, LGI1, LGR4, LHX2, LILRB2, LIPI, LLGL2, LMBRD2, LMLN, LMNB1, LMNTD1, LMNTD2, LMO7, LMTK2, LNX2, LONP1, LONRF2, LOXHD1, LOXL1, LOXL3, LPA, LPCAT4, LPGAT1, LRBA, LRFN4, LRP1, LRP10, LRP1B, LRP2, LRP4, LRPPRC, LRRC27, LRRC40, LRRC72, LRRC74A, LRRFIP1, LRRFIP2, LRRIQ1, LRRIQ3, LRRIQ4, LRRTM2, LSM3, LTBP1, LTC4S, LTN1, LUC7L, LYPD5, LYST, LZTS2, MAB21L3, MACF1, MAD1L1, MAGI1, MAN1A1, MAN2A1, MAP1B, MAP2, MAP2K4, MAP3K1, MAP3K12, MAP3K5, MAP3K6, MAP4K4, MAPK15, MAPK8IP3, MAPKAP1, MAPKAPK3, MAPKBP1, MARCHF6, MARF1, MARK2, MARVELD1, MASP2, MAST1, MAST4, MBD5, MBNL1, MBTD1, MBTPS1, MCC, MCHR2, MCM6, MCMDC2, MCPH1, MCTP2, MDC1, MDN1, ME2, ME3, MEAF6, MED12L, MED13, MED13L, MED16, MED23, MED24, MED25, MED8, MEF2C, MEGF10, MEIS1, MEIS2, MEMO1, MEPE, MERTK, METTL22, METTL26, METTL27, METTL3, MEX3B, MEX3C, MGA, MGAM, MGAT5, MIA2, MIB1, MICALL2, MICU1, MIDN, MIER3, MINPP1, MIS12, MIS18BP1, MKNK1, MKS1, MLXIP, MMAA, MME, MMP27, MMS19, MOBP, MON2, MORC1, MORC3, MPHOSPH8, MPL, MPLKIP, MPND, MPP7, MPZ, MRC2, MRE11, MROH1, MROH2B, MRPL22, MRPL32, MRPL35, MSH2, MSL1, MSRA, MST1R, MTBP, MTDH, MTERF1, MTFMT, MTHFD1L, MTMR12, MTMR2, MTMR4, MTMR9, MTPAP, MTUS1, MUC16, MYBPC1, MYBPC2, MYBPH, MYCL, MYCN, MYH10, MYH11, MYH4, MYH6, MYH7B, MYL11, MYL6B, MYLK3, MYO18A, MYO1A, MYO1C, MYO1D, MYO1E, MYO1F, MYO3A, MYO5A, MYOC, MYOM2, MYORG, MYPN, MYRF, MYRIP, MYSM1, MYT1L, N4BP2, N4BP2L1, NAA15, NALCN, NAPG, NAPRT, NARS1, NAT10, NAXD, NBAS, NBEA, NBEAL2, NCAM2, NCAPD2, NCAPG, NCAPG2, NCBP3, NCKAP1, NCKAP1L, NCKAP5, NCLN, NCOA1, NCOA6, NCOR1, NDST4, NDUFS1, NEB, NECAP2, NEGR1, NEK3, NEMP1, NEO1, NEXN, NF1, NFASC, NFATC1, NFIA, NFIB, NFIL3, NFIX, NFX1, NGLY1, NIBAN2, NIN, NINL, NIPBL, NIT2, NKX2-1, NLGN2, NLRP1, NLRP12, NLRP2, NMBR, NME9, NMI, NNT, NOBOX, NOL11, NOL3, NOL4, NOL4L, NOL6, NOL9, NOM1, NOP14, NOS3, NOTCH1, NOTCH2, NOTUM, NOXO1, NPAS1, NPAT, NPC1L1, NPHS1, NR2F1, NR2F6, NR3C2, NR4A1, NRG4, NRSN2, NRXN1, NRXN3, NSD1, NSD2, NSD3, NSMCE1, NT5C2, NT5DC4, NUAK1, NUB1, NUCKS1, NUCLEOLIN, NUDT6, NUFIP1, NUP205, NUP85, NUS1, NVL, NXPE4, OBI1, ODAD2, ODC1, OGA, OGFOD2, OLFML2B, OMA1, OPA1, OR9A2, ORC1, ORC3, OS9, OSBP, OSBPL3, OTOGL, OTOP2, OTUD6B, OTUD7A, OTX2, OVCH2, OXCT1, OXR1, P2RX1, P2RX7, P3H2, PABPC1L, PACRG, PACS1, PADI1, PADI3, PAF1, PAFAH1B2, PAFAH1B3, PAK1IP1, PALB2, PANK2, PAPPA2, PARD3B, PARK7, PATJ, PAX3, PAX8, PAXBP1, PBX1, PBXIP1, PCBP2, PCDH1, PCGF2, PCLO, PCM1, PCNT, PCNX2, PCNX3, PCNX4, PCSK5, PCSK6, PDCD5, PDCD6IP, PDE10A, PDE11A, PDE1B, PDE6B, PDGFC, PDGFRA, PDHB, PDK1, PDLIM4, PDXK, PDZD2, PDZD7, PER1, PER2, PEX5, PFKP, PFN2, PGAM5, PGAP1, PGLYRP2, PGM5, PHACTR1, PHACTR3, PHF12, PHF2, PHF20, PHF20L1, PHF21A, PHF24, PHLDB1, PHLPP2, PHRF1, PIAS2, PIEZO1, PIEZO2, PIK3R1, PIKFYVE, PINK1, PITPNA, PITRM1, PKD1, PKD1L1, PKHD1, PKN2, PKP2, PKP3, PKP4, PLA2G15, PLA2G4F, PLA2R1, PLAAT3, PLB1, PLCB3, PLCB4, PLCG1, PLD1, PLD3, PLEC, PLEK, PLEK2, PLEKHA5, PLEKHB2, PLEKHH2, PLG, PLPP6, PLPPR4, PLVAP, PLXNA2, PLXNB1, PLXND1, PMEL, PMM2, PMPCB, PNISR, PNKP, PNLIP, PNN, PNPLA7, POGZ, POLD1, POLE2, POLM, POLQ, POLR3A, POSTN, POU3F3, PPARGC1A, PPFIA2, PPFIBP1, PPIL6, PPM1D, PPM1L, PPP1R12A, PPP1R17, PPP1R1A, PPP1R21, PPP2CA, PPP2R2A, PPP3CA, PPP3CC, PPP4R1, PPP6R3, PPRC1, PRAG1, PRDM10, PRDM2, PRDX6, PREP, PREX2, PRICKLE2, PRIMPOL, PRKAR1A, PRKCZ, PRKG2, PRMT3, PRMT7, PRP4K, PRPF38B, PRPF39, PRPF40A, PRPF8, PRR12, PRRC2A, PRRT1, PRSS12, PRSS16, PRSS22, PRSS23, PRSS38, PSD2, PSMC2, PSMD11, PSMD12, PSMD6, PSMD8, PSME2, PTAR1, PTCH1, PTCHD4, PTEN, PTGR1, PTK2B, PTK7, PTMS, PTPN13, PTPN14, PTPN21, PTPN22, PTPN3, PTPN4, PTPRB, PTPRC, PTPRD, PTPRE, PTPRJ, PTPRR, PTPRS, PTPRZ1, PUF60, PUM1, PUM2, PURA, PWWP3A, PYHIN1, PYY, QRICH1, QRICH2, QSER1, RAB11FIP1, RAB11FIP2, RAB1A, RAB27A, RAB28, RAB34, RAB35, RAB3GAP1, RAB6A, RAB6B, RABGAP1, RABGAP1L, RAC1, RAD21L1, RAD51AP2, RAD54L, RAI1, RALGAPA2, RALGAPB, RANBP17, RANBP9, RANGRF, RAP1B, RAP2B, RAPGEF1, RAPGEF2, RAPGEF3, RAPGEF4, RAPGEF5, RARG, RASA3, RASAL1, RASAL3, RASGRF2, RASGRP1, RASSF2, RASSF7, RASSF8, RBBP5, RBBP8, RBFOX3, RBL1, RBL2, RBM19, RBM22, RBM28, RBM48, RBMS1, RBPMS, RC3H1, RCHY1, RCOR3, RDX, RECK, REEP2, RELN, REM1, RER1, RERE, RESF1, RET, REXO1, RFX3, RFX7, RFX8, RFXANK, RGP1, RGS14, RGS2, RGS22, RGS7, RGSL1, RHOV, RIMOC1, RIMS2, RINT1, RIPK1, RIPOR3, RMDN3, RNF112, RNF135, RNF175, RNF19B, RNF212B, RNF213, RNF217, RNF220, RNF38, ROBO1, ROBO2, ROBO3, ROBO4, ROCK1, RORA, RORB, ROS1, RPAP1, RPE65, RPH3A, RPL11, RPL12, RPL13A, RPS16, RPS20, RPS3A, RPS6KA2, RPUSD1, RRAGA, RRBP1, RRM1, RRP1, RSPO3, RTKN, RTN1, RTN3, RTN4, RTN4RL2, RUFY3, RUFY4, RUNDC1, RUNDC3B, RUNX1T1, RUNX2, RXRB, RXYLT1, RYR1, RYR2, RYR3, S1PR2, SACS, SALL3, SAMD4A, SAMHD1, SAP130, SAP30, SATB1, SATB2, SBF2, SBSPON, SCAF1, SCAF4, SCARA3, SCARB1, SCARB2, SCGN, SCLT1, SCN1A, SCN2A, SCN4A, SCN7A, SCN8A, SCNN1D, SCRIB, SCRN2, SCUBE2, SCUBE3, SDCCAG8, SDK1, SDR42E1, SEC11A, SEC14L1, SEC24B, SEC24C, SEC31A, SECISBP2, SECISBP2L, SELENOP, SELL, SELP, SELPLG, SEMA3D, SEMA4F, SEMA6A, SEMA6B, SEMA6D, SENP2, SENP6, SERINC5, SERPINA10, SERPINB7, SERPINB9, SERPINC1, SERPINE3, SERPINI1, SESN3, SET, SETBP1, SETD1A, SETD1B, SETD2, SETD5, SETD7, SF3B1, SFPQ, SGPP2, SGSM2, SH2D4A, SH3D19, SH3PXD2B, SH3TC2, SHANK2, SHE, SHFL, SHH, SHISA9, SHISAL2B, SHPRH, SHQ1, SIDT2, SIGLEC12, SIGLEC8, SIN3A, SIPA1, SIPA1L1, SIPA1L3, SIX2, SKI, SKIC3, SKIDA1, SKP2, SLAIN1, SLC10A1, SLC12A2, SLC12A3, SLC12A6, SLC12A7, SLC15A3, SLC16A3, SLC17A2, SLC22A14, SLC22A8, SLC22A9, SLC25A30, SLC25A31, SLC25A37, SLC26A4, SLC26A7, SLC28A1, SLC29A1, SLC29A3, SLC29A4, SLC2A1, SLC2A10, SLC30A6, SLC34A3, SLC35A4, SLC35A5, SLC35B4, SLC35D4, SLC35E3, SLC35F5, SLC35G1, SLC36A4, SLC37A4, SLC38A7, SLC39A6, SLC39A8, SLC3A2, SLC44A4, SLC45A1, SLC4A1, SLC4A10, SLC4A11, SLC6A1, SLC6A5, SLC6A9, SLC7A7, SLC7A8, SLC8A2, SLF1, SLMAP, SLTM, SLU7, SLX4, SMAD6, SMAP2, SMARCAL1, SMARCC2, SMARCD1, SMARCD2, SMG9, SMPD2, SMURF2, SMYD2, SNAP25, SNAP91, SNAPC4, SNRNP70, SNTA1, SNX11, SNX22, SOBP, SOCS7, SORCS3, SORL1, SOX11, SOX2, SOX5, SOX6, SOX9, SP140, SPAG6, SPARCL1, SPATA2, SPATA21, SPATA2L, SPC25, SPDYC, SPEG, SPEN, SPG11, SPHK2, SPMAP2L, SPOP, SPOUT1, SPRED2, SPRY2, SPRYD3, SPTAN1, SPTB, SPTBN1, SPTBN4, SRCIN1, SRGAP1, SRP54, SRP68, SRPK2, SRPRA, SRRM2, SRRM3, SRRT, SRSF11, SSH2, SSR2, SSRP1, ST3GAL2, ST3GAL6, ST6GALNAC2, STAB1, STAP1, STARD10, STARD9, STAT4, STAT6, STAU1, STK32A, STK4, STKLD1, STMN4, STOML1, STOX2, STRIP1, STRN, STT3B, STX8, STXBP1, STXBP6, SUCLG2, SUFU, SULT1A1, SULT1B1, SUMO2, SUN1, SUPT6H, SUZ12, SVEP1, SVIL, SWT1, SYCP2, SYN2, SYNE1, SYNE2, SYNE4, SYNGAP1, SYNJ2, SYT14, SYT7, SYTL1, SYTL3, SZT2, TAB2, TACC2, TADA2A, TAF1C, TAF2, TAF3, TAF4, TAF5, TAF9, TANC2, TANK, TAOK1, TAOK3, TAPBP, TARS2, TBC1D1, TBC1D19, TBC1D2, TBC1D23, TBC1D4, TBC1D9B, TBCK, TBK1, TBL1XR1, TBL3, TBPL2, TBR1, TBX3, TCERG1, TCF12, TCF24, TCF4, TCF7, TCF7L2, TCIRG1, TCP11, TEC, TEDC2, TEK, TENM2, TENM4, TEP1, TERF2, TESK1, TET2, TET3, TEX14, TFAP2C, TFR2, TFRC, TG, TGFB2, TGFBR3L, TGM1, TGM6, TGM7, THAP10, THBS4, THRB, THSD7A, THUMPD1, TICRR, TINAGL1, TLE3, TLE4, TLK2, TLN2, TMC4, TMED7-TICAM2, TMEM116, TMEM131, TMEM132A, TMEM147, TMEM14C, TMEM165, TMEM39B, TMEM45A, TMEM67, TMEM98, TMPRSS7, TNC, TNFRSF19, TNFRSF21, TNFRSF25, TNFRSF8, TNFSF8, TNKS, TNNI1, TNPO3, TNRC6A, TNXB, TOMM20L, TOMM7, TOP1MT, TOP2B, TOPAZ1, TP53BP1, TP53I13, TPO, TPR, TRA2A, TRAF7, TRAPPC11, TRAPPC14, TRAPPC9, TRARG1, TRERF1, TRH, TRIM11, TRIM23, TRIM25, TRIM3, TRIM37, TRIM38, TRIM41, TRIM66, TRIM71, TRIM8, TRIML1, TRIO, TRIP11, TRIP12, TRMT11, TRMT1L, TROAP, TRPA1, TRPC4, TRPM5, TRPM6, TRPM7, TRPS1, TRPV2, TSC1, TSC2, TSEN2, TSHZ3, TSLIG3A, TSPAN15, TSPAN17, TSPAN33, TSPEAR, TSSC4, TTBK1, TTC12, TTC17, TTC21B, TTC31, TTC9C, TTK, TTLL10, TTLL4, TTN, TTPAL, TTYH2, TUB, TUBB4B, TUSC1, TUT7, TXLNB, TXNDC11, TXNRD1, TYW5, UACA, UBA2, UBA6, UBAP2L, UBE2G1, UBE2H, UBE3C, UBN2, UBR3, UBR4, UBR5, UBTF, UCKL1, UGGT1, ULK1, UNC119B, UNC13C, UNC13D, UNC5A, UNC5B, UNC80, UQCRC2, URB1, UROC1, USF3, USHBP1, USO1, USP14, USP33, USP34, USP36, USP4, USP44, USP45, USP53, USP7, USP8, UTP3, UTP4, UTP6, UVSSA, VAPA, VARS1, VARS2, VAV1, VAV3, VCL, VCP, VCPIP1, VDR, VEGFA, VEZF1, VIP, VIRMA, VLDLR, VMA22, VPS13A, VPS13B, VPS13C, VPS13D, VPS39, VPS52, VSTM2L, VWCE, VWF, WAC, WAPL, WASF3, WASHC3, WASHC4, WBP4, WDFY3, WDHD1, WDR17, WDR20, WDR26, WDR3, WDR41, WDR48, WDR6, WFS1, WTIP, WWC1, WWP2, XAB2, XDH, XKR6, XPNPEP1, XPO4, XRCC1, XXYLT1, YAP1, YEATS2, YJU2, YLPM1, YME1L1, YY1, ZBED11, ZBED8L, ZBTB1, ZBTB10, ZBTB14, ZBTB18, ZBTB20, ZBTB34, ZBTB45, ZBTB7A, ZC3H13, ZC3H14, ZC3H7A, ZC3H8, ZCCHC2, ZDBF2, ZDHHC14, ZEB2, ZFAND5, ZFHX2, ZFHX3, ZFHX4, ZFP14, ZFP2, ZFP36L1, ZFP36L2, ZFP64, ZFPL1, ZFPM1, ZIC1, ZKSCAN5, ZMIZ1, ZMYM2, ZMYND11, ZMYND8, ZNF121, ZNF148, ZNF211, ZNF229, ZNF236, ZNF24, ZNF250, ZNF292, ZNF335, ZNF366, ZNF385C, ZNF396, ZNF423, ZNF451, ZNF462, ZNF521, ZNF560, ZNF574, ZNF598, ZNF605, ZNF609, ZNF618, ZNF638, ZNF644, ZNF699, ZNF700, ZNF775, ZNF821, ZNF827, ZNF831, ZNF852, ZP4, ZPBP2, ZRANB3, ZSCAN5A, ZSWIM2, ZSWIM4, ZSWIM5, ZSWIM6, ZWINT
